Paper: PMC6255064
Source: Rummagene, which extracts columns of genes from supplementary tables. Genes are given as human symbols even where the study used another organism, and not in the table's order.

Column: ijo-54-01-0053.pdf-3-Gene
Genes (14): ACVR1B, AXIN2, BMP2, BMPR2, CDH2, FOXO3, INHBB, KRAS, MAPK1, SMAD2, SMAD3, SMAD5, SMAD9, SOX15
